Paper: PMC10845933
Source: Rummagene, which extracts columns of genes from supplementary tables. Genes are given as human symbols even where the study used another organism, and not in the table's order.

Column: cbm-20-955.nxml-Table_2-Methylated_sites
Genes (16): RPRML, SEPTIN9, DLEC1, ZIC1, RNF180, RPRM, SOX17, FLNC, SDC2, THBS1, UCHL1, TERT, SFRP2, RASSF2, PCDH10, RUNX3
